Paper: PMC8166639
Gene lists read by software from the paper's tables and supplementary files (Rummagene). Names were converted to human gene symbols, whatever the organism studied; row order is not kept.

Column: main.nxml--A
Caption: Inc., Cat.No. 2680A. PCR analyses of the resulting cDNA were performed using specific primers (**Table 1**)  Specific primers for target genes and the PCR conditions (A) and antibodies (B) used in the present studyTarget geneNkx2.5GATA4cTnTMLC3MLC4RYR2ANFGAPDH
Genes (6): GAPDH, GPRC5B, AQP4, RYR2, TNNT2, GATA4
